Paper: PMC8791637
Gene lists read by software from the paper's tables and supplementary files (Rummagene). Names were converted to human gene symbols, whatever the organism studied; row order is not kept.

Column: elife-72588-supp5.docx-0-Gene_name
Caption: have either three or more repeated modular binding domains and/or long intrinsically disordered regions (**Supplementary file 5**)  Protein domains of consensus adhesome components (Adhesome components identified in Horton et al., 2015; domains identified using http://pfam.xfam.org).Proteins with multivalent domains shaded grey. Proteins with intrinsically disordered regions longer than 100 amino acids (IDR >100) also indicated
Genes (60): ACTN1, ACTN4, ALYREF, ANXA1, ARHGEF7, BRIX1, CALD1, CNN2, CSK, DDX18, DDX27, DIMT1, DNAJB1, FAU, FBLIM1, FEN1, FERMT2, FHL2, FHL3, FLNC, GIT2, H1-10, HP1BP3, ILK, IQGAP1, ITGA5, ITGAV, ITGB1, ITGB3, LASP1, LIMD1, LIMS1, LPP, MRTO4, P4HB, PALLD, PARVA, PDLIM1, PDLIM5, PDLIM7, PLS3, POLDIP3, PPIB, PTK2, PXN, RPL23A, RSU1, SIPA1, SORBS1, SORBS3, SYNCRIP, TES, TGFB1I1, TGM2, TLN1, TNS3, TRIP6, VASP, VCL, ZYX
